Gene lists read by software from the paper's tables and supplementary files (Rummagene). Names were converted to human gene symbols, whatever the organism studied; row order is not kept.

Genes (44): ADAMDEC1, AQP8, CA1, CA2, CHGA, CKB, CLCA1, CLDN6, COL1A1, COL5A1, COX4I1, CXCL13, CXCL8, DEFA5, DEFA6, DPEP1, FN1, GUCA2B, GUCY1A1, HHLA2, IGFBP3, L1TD1, MMP1, MMP7, MS4A12, MTRR, MUC12, NLE1, NR4A2, PI3, POSTN, REG1B, REG3A, REG4, RNASE1, RPL13A, RPL6, RPS20, RPS4Y1, RUMY2, SLC26A2, SLC26A3, SPARC, TPT1
Column: 41598_2022_17823_MOESM3_ESM.xlsx-RNAseq_FC-Gene_Symbol; 41598_2022_17823_MOESM3_ESM.xlsx-RNAseq_PV-Gene_Symbol
Caption: (p < 1 × 10–6). The final dataset included 529 species from metagenomics (Table **S6**)  Supplementary Table S6

Paper: PMC9352898
